Paper: PMC13491696
Gene lists read by software from the paper's tables and supplementary files (Rummagene). Names were converted to human gene symbols, whatever the organism studied; row order is not kept.

Column: 13071_2026_7307_MOESM8_ESM.xlsx-Hoja1-Unnamed_6
Genes (872): AATF ABCA13 ABCA3 ABCB8 ACAD11 ACAD8 ACADVL ACE ACO2 ACSS1 ACY1 ADAMTS4 ADGRF5 ADGRG6 AFAP1L1 AGPAT3 AGRN AHNAK AKAP11 AKT3 ALB ALDH1A1 AMFR AMPH AMZ2 ANAPC2 ANGPT2 ANGPTL2 ANKMY2 ANKRD52 AP3M2 AP4M1 APBB1 APBB2 APOB APOL3 ARFGAP1 ARFGEF3 ARGLU1 ARHGAP27 ARHGAP45 ARL6IP1 ARMCX2 ARRDC1 ASAP2 ASNS ASRGL1 ATAT1 ATG9A ATP5IF1 ATP5PD ATR ATXN3 AUP1 AURKB AXL B2M B4GALT1 BAG1 BAG3 BASP1 BAZ2A BCAP29 BCAS2 BCKDHA BCKDK BCL7C BGN BLOC1S1 BMP2K BMS1 BNIP2 BOP1 BRIX1 BTBD2 BUD13 BYSL C1QTNF5 C1orf35 C5orf22 CALM1 CALML5 CAMK2G CAPN5 CARD11 CARD16 CASC3 CASP10 CAST CAT CAV2 CBX1 CBX5 CCDC12 CCDC71L CCN1 CCND1 CCNT1 CCS CD2BP2 CD40 CD55 CD59 CD99 CDAN1 CDC40 CDC42EP4 CDH13 CDKN1A CEMIP2 CENPF CENPV CETN2 CFAP298 CFDP1 CGGBP1 CHD8 CHERP CHKB CHP1 CIAO2A CIAO3 CIP2A CISD1 CKAP2 CLDN11 CLU CMSS1 CNOT12 CNOT2 CNOT4 CNOT6L CNPY2 CNTNAP1 COG3 COL12A1 COL18A1 COL1A1 COL5A2 COL6A1 COMMD10 COMMD4 COX20 COX5B CPNE7 CROT CSNK1G2 CSRP2 CSTB CSTF2T CTHRC1 CWC15 CXorf38 CYB5B CYFIP2 DAXX DBR1 DCAF13 DCBLD2 DCD DCHS1 DCUN1D3 DDAH2 DDX10 DDX18 DDX21 DDX27 DDX49 DDX52 DDX56 DDX60 DFFA DHPS DHX32 DHX8 DIABLO DICER1 DLC1 DMD DMXL2 DNAH12 DNAJB2 DNAJC21 DNASE1L1 DNTTIP2 DPCD DPF2 DPH5 DPYD DR1 DTNB DTX3L DUS3L DUSP12 DVL2 DYNLRB1 EBNA1BP2 EED EEF1A2 EEF1D EFNB2 EFR3A EHBP1 EHBP1L1 EI24 EIF4H ELAPOR2 ELF1 ELOB ELOC EML2 EMSY ENGASE ENSA EPB41 EPB41L5 EPHB4 EPM2AIP1 EPN3 ERAL1 ERCC5 ERCC6L ERI1 ERP29 ESF1 ESM1 ESS2 ETFDH ETS1 FABP4 FAM124B FAM171A1 FANCI FARP1 FAT4 FAU FBL FBXO28 FBXO3 FBXO30 FCF1 FCHSD1 FCHSD2 FDFT1 FHL3 FIP1L1 FIS1 FLT1 FN1 FPGS FRMD6 FSTL1 FTH1 FTL FUBP1 FUT8 FYN GAA GAB2 GALK2 GALNT4 GAMT GAN GAR1 GARRE1 GASK1B GATAD2B GATD1 GBP2 GDF15 GFPT2 GIMAP6 GINS1 GLO1 GLT8D1 GLYR1 GMFG GNAI1 GNB4 GNL3L GNPDA2 GOPC GORASP2 GPATCH4 GPHRA GPR107 GPR180 GRB14 GRK6 GSTK1 GTPBP10 GTPBP4 GULP1 H1-2 H2AC11 H2AZ1 H2BC12 H3-3A H3-7 H4C1 HAUS5 HAX1 HBB HCFC2 HDGF HEBP1 HEBP2 HECW2 HELZ HELZ2 HINT1 HLA-B HLA-E HMGA2 HMGN2 HMGN3 HMGN5 HMOX1 HNRNPH3 HRAS HSD17B2 HSPG2 HTRA1 IAH1 IBA57 ICAM1 IER3IP1 IFI35 IFI44 IFITM3 IFT27 IFT74 IMP3 IMP4 INO80C INPP4A INTS2 INTS5 IPO13 IQSEC1 IREB2 IRGQ ISG15 ITGA10 ITGA4 ITPKB ITPRID2 ITSN1 JAG1 JPT2 JUN KANK1 KCTD21 KDELR2 KDR KHSRP KIF11 KIF15 KIF20A KIF23 KIF2C KIFAP3 KIN KLHL22 KPRP KRT78 L3MBTL3 LAMTOR2 LASP1 LGALS1 LIN7C LLPH LMCD1 LOX LPCAT1 LRRC20 LTBP1 LTBP2 LTBP4 LYPLA2 LYZ MACO1 MACROH2A1 MAGED1 MAK16 MAN2B1 MAN2C1 MAOA MAP2K7 MAP3K11 MAP3K3 MAP4 MAPK12 MAX MCAT MCC MCM3AP MDC1 MDK ME3 MECOM MED1 MED12 MED16 MED24 MERTK METAP1 MGA MGP MICU2 MIER1 MIF MIX23 MKI67 MLST8 MMP1 MMRN1 MOCS3 MORF4L1 MPO MRC2 MRPL49 MRPS12 MRPS14 MRPS26 MRTO4 MSI2 MT-ATP6 MTPN MTSS2 MX1 MYH10 MYH11 MYH14 MYH9 MYL6 MYL9 MYLK MYO1E MYO5A NAA40 NACC2 NAGLU NARS2 NAT1 NAXD NAXE NCAPD3 NCBP2 NCOR2 NDC1 NDE1 NDRG1 NDUFA5 NDUFB8 NDUFS6 NDUFS8 NEDD4L NEDD9 NEGR1 NFATC1 NFATC2 NFIC NFKB2 NFKBIB NHERF1 NHP2 NIBAN1 NIFK NISCH NKTR NLRP2 NME4 NME6 NMI NOB1 NOC4L NOL10 NOL11 NOL6 NOL7 NOLC1 NOM1 NOP14 NOP16 NOP2 NOP56 NOP58 NOSIP NOTCH2 NPEPL1 NPM3 NPTN NQO1 NR2F2 NRCAM NRP1 NSA2 NT5E NUP42 NUP50 NUP62 OAS2 OAS3 ODR4 OPTN ORC2 ORC4 ORC5 OS9 OSBPL2 OTULIN OXSM P2RX4 PAAF1 PABPC1L PACSIN3 PAK1IP1 PALD1 PARK7 PARP10 PARP14 PARP9 PATL1 PAXBP1 PAXX PBX2 PCDH12 PCK2 PDCD11 PDK3 PDLIM1 PDLIM4 PDPK1 PDZD8 PEX13 PFDN1 PFDN5 PGLS PHPT1 PHRF1 PIK3CB PIK3R1 PIP PITPNM1 PJA2 PLA2G15 PLAT PLAUR PLCG2 PLEKHA1 PLIN2 PLK1 PLP2 PLS1 PLSCR3 PLSCR4 PMM1 PODXL POFUT2 POLA1 POLA2 POLD2 POLE3 POLR1F POLR3C POLR3F PON2 PPAN PPP1R11 PPP2R2D PPP4R2 PPTC7 PQBP1 PRAG1 PRDX5 PREPL PREX1 PREX2 PRKCH PROSER2 PRR11 PRRC2A PRUNE2 PRXL2C PSIP1 PSMB8 PSME2 PSTPIP2 PTGS2 PTMS PTPMT1 PTRH1 PTX3 PUDP PUM3 PWP2 PXDN PXN QKI QTRT2 RAB29 RAB2B RAB31 RAB32 RAB33B RAB9B RACGAP1 RAD23B RALGAPA2 RAPGEF6 RASAL2 RASSF2 RBBP7 RBM10 RBM42 RBMX RCL1 RCN1 RCN3 RCOR1 REEP4 REPIN1 REXO4 RGL2 RGS12 RIGI RIN2 RINT1 RIOK1 RLIG1 RMND1 RNF113A RNF2 RNF213 RNF25 RPA3 RPF2 RPL37 RPL7L1 RPLP2 RPS6KA4 RPUSD2 RRP1 RRP15 RRP36 RRP9 RRS1 RSL1D1 RUFY3 RUSF1 S100A8 SAMD4A SAMD9 SCAF8 SCLY SCRN2 SDC4 SDF4 SEC14L1 SECISBP2L SELENBP1 SEMA3D SERPINB1 SERPINB2 SERPINE1 SESTD1 SETD1A SFSWAP SFXN4 SH3BGRL SH3BGRL3 SH3RF1 SHOC2 SIN3B SIRAL1 SKP1 SLC12A2 SLC25A29 SLC2A1 SLC35F2 SLC38A1 SLC4A7 SLC52A2 SLFN5 SLIT2 SMARCD3 SMARCE1 SMIM7 SMPD1 SNCA SNCG SNF8 SNRPE SNU13 SOD2 SOX17 SP100 SPAG5 SPARC SPDL1 SPHK1 SPIN1 SPOUT1 SPTBN4 SQOR SRBD1 SRFBP1 SRI SRPX SRRM2 SRSF9 SSH3 ST6GALNAC4 STEEP1 STING1 STK17A STK3 STMN1 STXBP5 SULF2 SULT1A3 SUMF1 SUMF2 SUN1 SURF1 SURF6 SUZ12 SVIP SYNE3 SYNM SYNPO SYNRG SYT1 SZRD1 TACC2 TAF7 TAF9 TAGLN TAMALIN TAMM41 TAP1 TAP2 TAPBP TAPBPL TASOR TAX1BP3 TBC1D17 TBCEL TBL3 TCF4 TCP11L1 TDP1 TDP2 TDRD3 TEK TFPI2 TFRC TGFB1I1 TGM3 THBS1 TINAGL1 TJAP1 TMED4 TMED8 TMEM115 TMEM120A TMEM131 TMEM132A TMEM192 TMEM237 TMEM256 TMEM259 TMEM263 TMEM97 TMPO TMSB4X TMT1A TNFAIP2 TNFRSF10C TNIP1 TNRC6B TNS1 TNS3 TOM1L2 TOP2A TOP2B TOR2A TOR4A TOX4 TP53BP1 TP53I11 TPM1 TPX2 TRAF2 TRAF6 TRAM2 TRAPPC6B TRIM4 TSPAN13 TSPAN15 TSPAN3 TSPAN9 TTC17 TTC9C TTK TUBB4A TXN TXNDC12 UBA7 UBE2J1 UBE2T UBE2V2 UBL5 UBP1 UCHL1 UGCG UHRF1 UNC119B UPP1 UQCRB URB1 URGCP URI1 USP3 USP32 USP40 UTP14A UTP15 UTP18 UTP25 UTP4 VANGL1 VEGFA VEPH1 VMA12 VPS25 VWF WARS1 WBP11 WBP2 WDHD1 WDR3 WDR36 WDR4 WDR43 WDR45B WDR46 WDR70 WDR74 WDR75 WIPF1 WIPF2 WIPI1 WIZ WTAP WWP2 YIPF4 YJU2 YTHDF1 ZC3H14 ZCCHC17 ZCRB1 ZEB1 ZG16B ZMYND8 ZNF428 ZNF579 ZNHIT2 ZSWIM8 ZWILCH ZYX
